Paper: PMC11335213
Source: Rummagene, which extracts columns of genes from supplementary tables. Genes are given as human symbols even where the study used another organism, and not in the table's order.

Column: 18_2024_5278_MOESM1_ESM.docx-0-Gene_Name
Genes (14): DHCR24 ACAT1 HSD17B7 TM7SF2 SQLE EBP NSDHL HMGCR GAPDH FDPS FDFT1 ACAT2 MSMO1 DHCR7

Column: 18_2024_5278_MOESM1_ESM.docx-1-Gene_ID
Genes (73): GPAT3 GPR37 GPER1 DRD2 FDPS PLPP2 OSBPL6 GNB3 CTSK KHK RBP1 PIK3R3 TM7SF2 ACAT2 ELOVL6 PLCH2 PRLR ALDH1A3 PLA2R1 HMGCS1 C3 APOE ST3GAL5 IDI1 B3GALT1 B3GNT5 CYP27A1 SORL1 PLCB2 CYP26B1 BMP6 ASXL3 ALDH1A2 NTSR1 SCD INSIG1 VAV3 DHCR24 ST8SIA1 LPIN1 TNFRSF21 HMGCR ADORA1 APOC1 FABP5 SNCA G0S2 RAB38 HSD17B7 FABP3 MSMO1 GGT5 EBP FDFT1 C1QTNF1 HTR2A NPAS2 MVD ANGPTL4 CD74 DGAT2 KAT2A BMP2 NSDHL ST8SIA4 KLF4 ACHE PPARGC1A ABHD5 GRIN2A SQLE APOD ITPKA
